Paper: PMC4588235
Gene lists read by software from the paper's tables and supplementary files (Rummagene). Names were converted to human gene symbols, whatever the organism studied; row order is not kept.

Column: 12864_2015_1915_MOESM6_ESM.xls-initiation_specific_DMPs-Unnamed_1
Genes (18): ADCY9 ALK BRSK2 DOC2B EPX ETV5 FAM20C GLRX3 IGFBP7 NLRP13 NPLOC4 PNPLA2 PTDSS2 SERINC5 SFXN1 TEKT3 WNT3A ZSCAN4

Column: 12864_2015_1915_MOESM2_ESM.xlsx-gestational_age_correlation-Unnamed_1
Genes (418): ABCA1 ABCA4 ACAP2 ACER1 ACKR3 ACSF2 ADGRD2 ADORA2A ALKBH5 AMOTL2 AMZ1 ANGPTL5 ANKFN1 ANKRD11 ANO2 APCDD1 APOL6 ARHGAP45 ARHGEF12 ARHGEF15 ARHGEF17 ARHGEF28 ARPP21 ART4 ARVCF ASB1 ASGR1 AVL9 B4GALNT4 BCL9 BHLHE41 BHMT BOP1 BPIFC BRF1 BSN C2CD5 C2orf80 C6orf132 CACNA2D1 CALHM1 CAMSAP1 CAMTA1 CARS2 CASZ1 CBFA2T3 CCDC33 CCDC85A CCDC88C CCNI CD180 CD5 CDK15 CELA2A CERS4 CFAP299 CFAP45 CFAP73 CHAF1B CHN2 CHRNA6 CHST2 CLEC1A CLMP CNOT6 CNTNAP1 COL24A1 COL4A1 COL5A1 CORO1A CPLANE2 CRBN CREB5 CREBL2 CRLF3 CSF1R CSNK1A1L CST2 CTTNBP2NL CUL3 CXXC5 CYTIP DAB2IP DAGLA DAPP1 DCTN2 DDR1 DENND3 DLEU7 DLGAP2 DLGAP3 DNAH10 DNASE1 DNASE1L3 DOCK1 DOCK6 DPF3 DRAM1 DSCAML1 DTX4 DUSP5 EBF1 EBF4 EGFL8 EHD1 ELOVL5 EPPK1 EPS8L2 ERAL1 ERF ERICH1 EXOC2 EXOC3L1 EXOSC6 EXT1 FAM163A FAM78A FBXO17 FGF2 FGF20 FGF6 FGFBP2 FITM1 FMNL1 FNDC7 FNIP2 FOXK1 GALNT10 GALNT9 GATAD2A GIPC3 GLP1R GMDS GNAT3 GNB1 GNG7 GNPNAT1 GOLGA3 GOLGB1 GPR132 GPR135 GPR179 GPR68 GRHL2 GRIN2D GRK2 GRM4 GUCA1A GUCY1B1 GZMA H1-0 HACD1 HIVEP1 HIVEP2 HLA-B HLA-DMB HLA-DQA2 HLCS HOXA10 HPS3 HSH2D HTT IFFO2 IFIT1B IFITM1 IL22RA1 IL2RA IMMP2L INPP5A INPP5B IQSEC1 IRF8 ITGA11 ITGB3 ITPKA ITPKB ITPRIP JAKMIP3 JARID2 KATNAL2 KAZALD1 KCNQ1 KEL KIAA0513 KIAA1614 KIF26A KIF5A KLF1 KLHL33 KPTN KRT77 KRT78 KRT84 LARGE2 LARP1 LARP4B LGALS2 LHFPL6 LIAT1 LMF1 LMNB2 LPIN2 LRBA LRFN1 LRFN2 LRGUK MACF1 MAN1A1 MAP3K9 MAST3 MCM6 MCPH1 MDFI MECOM MED12L MED27 MEGF10 MEIS1 MICA MIP MLNR MPP7 MPPED1 MRFAP1 MRO MSI1 MTARC1 MUC21 MUC6 MYH7B MYO1D MYORG N4BP3 NAPB NAV1 NHSL1 NLRC3 NODAL NOTCH1 NOX3 NPL NTF3 OAF OR11A1 OR2H1 OR4D11 OR8D4 OR8K1 OTOF P4HB PA2G4 PACSIN1 PAFAH2 PANX3 PARP14 PBX2 PCK1 PDZD2 PFKP PHLDB1 PLBD1 PLCG2 PLCH1 PLEKHA8 PLXNA2 PLXND1 PM20D1 PNMA2 POLH PPFIA3 PPM1H PPM1K PRICKLE2 PRKG2 PRPH PRPH2 PSMC5 PSORS1C1 PSTPIP1 PSTPIP2 PTCRA PTEN PUM2 PXDN PXDNL PYCR2 QSOX2 RAB11FIP4 RAB19 RARA RARG RASA3 RASGEF1A RASGRF2 RCC2 RFLNA RGS14 RGS6 RHAG RHEB RILP RILPL2 RNF112 RNF141 RNF220 RNF43 RPF2 RSAD2 RSPH14 RSPH6A RXRA SCAMP2 SCHIP1 SCUBE1 SEL1L3 SELENBP1 SEMA5B SEPTIN11 SGIP1 SH3PXD2B SH3RF3 SHC2 SHISAL2A SIGLEC15 SIX2 SLC11A1 SLC12A7 SLC16A12 SLC1A7 SLC25A37 SLC35F3 SLC38A11 SLC39A2 SLC44A4 SLC45A4 SLC4A2 SLC7A1 SLCO4A1 SMAD7 SMARCC1 SMIM3 SNED1 SNX24 SOAT2 SPON1 SPTB SPTBN5 SRRM3 SSTR4 STAC2 STN1 SVIP SYNGAP1 TBC1D10C TBC1D22A TBCD TDRP TEAD3 TFR2 TG TGFBR3 TMEM184A TMEM190 TMEM39A TMEM63A TMEM72 TNN TNNI3 TNR TNXB TRAK1 TRAM2 TRIM71 TRIM72 TRRAP TSPAN10 TTC22 TTF1 TTLL11 TULP1 TVP23A UBL3 UNC5C UNKL USP22 USP53 UVRAG VAMP4 VANGL1 VPS26C VSNL1 VTCN1 WDFY4 WDR72 WFIKKN2 WNT10A WTIP XXYLT1 YJEFN3 ZBTB46 ZBTB7B ZC3H12A ZC3H12D ZC3H3 ZCCHC14 ZDHHC1 ZMYM6 ZNF106 ZNF366 ZNF561 ZNF668 ZNF710 ZNF791 ZNF835 ZNF862 ZNRD2 ZNRF1 ZZEF1

Column: 12864_2015_Article_1915.nxml--Gene_symbol
Caption: With a FDR at 0.05, we identified **2**  Gene annotations of differentially methylated regions in UCB DNA from term and preterm born neonatesPPT2DDR1GABBR1PLEKHB1ZC3H12DNHSL1PLCH1HOXA3PRR5LADORA2AHLCSFGF2NINPSMB8RGMASPON1TMEM184A
Genes (17): ADORA2A DDR1 FGF2 GABBR1 HLCS HOXA3 NHSL1 NIN PLCH1 PLEKHB1 PPT2 PRR5L PSMB8 RGMA SPON1 TMEM184A ZC3H12D
